Paper: PMC9708709
Gene lists read by software from the paper's tables and supplementary files (Rummagene). Names were converted to human gene symbols, whatever the organism studied; row order is not kept.

Column: DataSheet_1.pdf-1-Gene
Caption: Figure 1 . The baseline characteristics of SLE-NC and SLE-APO groups were listed in **Supplementary Table 1**  Click here for additional data file
Genes (10): CMKLR1 GRIK1 HOXA5 LDB3 LPAR4 LSS SERTAD4 SEZ6 SLC35G6 ZNF385D
